Paper: PMC12625146
Source: Rummagene, which extracts columns of genes from supplementary tables. Genes are given as human symbols even where the study used another organism, and not in the table's order.

Column: MDC3-12-1774-s003.docx-0-GENE_SYMBOL
Genes (52): ADORA2A ANK2 ATP13A2 BDNF C5orf24 CHCHD2 COMT CTSB DNAH1 DNAJC13 DNAJC6 DRD2 DRD3 DYRK1A FBRSL1 FBXO7 FGF20 FYN GALC GALNT14 GBA1 GBF1 GCH1 GRIN2A ITPKB LAMP2 LRRK2 MAD2L2 MAP7 MAPT MBNL2 NOD2 OPRK1 OPRM1 PARK7 PINK1 PRKN PTRHD1 RAB39B RABGEF1 SH3GL2 SIPA1L2 SLC6A3 SNCA STAB1 SV2C SYNJ1 TMEM175 TMEM230 VAMP4 VPS13C VPS35

Column: MDC3-12-1774-s005.docx-0-Gene
Genes (53): ADORA2A ANK2 ATP13A2 BDNF C5orf24 CHCHD2 COMT CTSB DNAH1 DNAJC13 DNAJC6 DRD2 DRD3 DYRK1A FBRSL1 FBXO7 FGF20 FYN GALC GALNT14 GBA1 GBF1 GCH1 GRIN2A ITPKB LAMP2 LRRK2 MAD2L2 MAP7 MAPT MBNL2 NIBAN2 NOD2 OPRK1 OPRM1 PARK7 PINK1 PRKN PTRHD1 RAB39B RABGEF1 SH3GL2 SIPA1L2 SLC6A3 SNCA STAB1 SV2C SYNJ1 TMEM175 TMEM230 VAMP4 VPS13C VPS35
